Paper: PMC8499921 (part 1 of 2)
Gene lists read by software from the paper's tables and supplementary files (Rummagene). Names were converted to human gene symbols, whatever the organism studied; row order is not kept.

Column: 20210710-supporting_information_table_s10_bbab373.xls-A_degree-Unnamed_8; 20210710-supporting_information_table_s10_bbab373.xls-A_degree-Unnamed_16
Genes (273): APOE, NFKB1, GNG2, FCER2, KPNA2, IL2, BAK1, ITGA1, SPI1, FOS, LMAN1, USP15, CBLB, RELB, CLEC4M, BCL2L2, CXCL9, VCP, PTGS2, TTR, EIF4E, CCL3, MAPK3, ICAM3, LCN2, RPS27A, RIGI, SMAD3, F8, DDX1, APOD, GNAS, PTGDR, DDX5, CCR3, GNA13, CXCL11, IL4, CXCL10, GRB2, CSNK2A2, IL17A, PGLS, EGR1, TOLLIP, SERPINE1, CST3, PIK3CB, CCND3, CTSL, MAPK14, SPINT1, GNG4, PSMC6, CD81, NOP53, SMAD7, CASP6, SLC40A1, PPIA, PLA2G4A, SRPK1, STAT6, PML, BCL2, CALM1, PHB1, PPARG, IFNB1, NUDT2, TP53, CCL4, APOA1, STAT2, ISG15, CCR5, IL10, HLA-A, ADAM17, MAP3K11, BID, EIF2AK3, CDK4, TFR2, ITGAL, EIF2AK2, NPM1, LCK, CD151, USP7, EEF1A1, GNA11, PTGFRN, CASP8, IFNA1, CRP, CAMK2D, FCGR2A, PIK3R1, NOS2, PIK3R2, IL6, ADAR, PRKRA, IRAK3, MBL2, CD3G, HLA-C, BAD, CREB1, HSPA5, IRF3, F10, TRIM25, GNG7, ICAM1, IFITM2, ATF2, NMI, OAS1, BAG3, HLA-DRB1, PSMC1, DEFB4A, PIK3CA, ATP1A1, JAK1, SCARB1, IFNAR1, SOD1, PRKCA, CD3D, TLR10, IL1B, PYCARD, TFRC, IL18, DROSHA, NLRP12, CEACAM3, HPGDS, IFITM3, FGF2, F11R, HFE, SLC3A2, VHL, IFI30, CD209, RCHY1, PRKCQ, PTGS1, TF, CP, SPTAN1, UBB, MX1, PTBP1, GBF1, HSPB1, CREBBP, MASP2, EIF2S1, ISG20, MAP1LC3A, TXN, IFI27, ADA, FBL, STAT1, TJP1, PIK3C2B, CTSB, MAPK1, PPP1R15A, UBE2I, PRKCE, HNRNPA1, IL5, KPNB1, G6PD, CARD9, IL1A, SHC1, IL13, CXCL2, IL16, RB1, SOCS3, CD79A, CD40LG, CASP3, CAT, CCL2, CCL7, ICAM2, PARP1, GNAI3, TGFB1, MAPK8, IFIH1, AHSG, PHB2, CCR1, MAVS, TRAF6, CD14, ALCAM, KPNA4, HAVCR1, IFITM1, ALB, GNAI2, POLD1, MCL1, EGFR, ACE2, ITGA5, CXCR3, GNB1, BAX, PPIF, BECN1, CXCL8, PI4KB, ANXA2, CCL5, BCL2L1, DDIT3, CD4, SUMO1, ERN1, ARF1, NOS3, DUSP1, HPN, RUNX1, DPP4, ANPEP, POU5F1, ITGA6, PIK3C2A, PIK3CG, TRAF3, PIK3C3, HSP90B1, PRKCB, CD3E, CBL, GNG5, PAK2, CANX, ACE, CCL11, ENPP1, MAPKAPK2, IFNG, RELA, HMOX1, IRF1, CEACAM1, PIK3CD, EZR, ITGB1, CSF2, GNB2, CD34, TNF, TBK1, RNASEL, GNAI1, HLA-B, GAPDH

Column: 20210710-supporting_information_table_s1_bbab373.xls-A_COVID-19disease_targets-Targets
Genes (348): PAK2, TIMD4, SMAD3, LMAN1, IFITM3, PML, CASP6, CD3D, ALB, SRFBP1, BST2, OAS1, GNAS, UBB, GRB2, GNB2, GZMA, IFTAP, HFE, GNAI1, HAVCR2, PIK3CG, CLEC12A, SUMO1, ITGAL, TMEM233, F11, ICAM1, CSF2, CHKB, TFR2, IRF1, CCL4, NPM1, CD209, SLC17A5, ANXA11, SLC3A2, TRAF3, ACE2, EZR, CEACAM3, SPIDR, EIF4E, ENPP1, F8, EIF2AK2, PIK3CB, BCL2L2, SOCS3, CXCL8, CBLB, DROSHA, SMAD7, PRKCB, CXCL9, MCL1, F11R, PLA2G2D, HMOX1, ANPEP, NOS3, IFNL1, CXCL2, TNF, FCGR2A, IFNAR1, HLA-C, LCN1, CST3, CAT, BECN1, CD40LG, CXCR3, CCL3, F10, SPINT1, NOS2, PIK3CA, NOP53, CALM1, SPTAN1, ARF1, ANXA5, SCARB1, HPGDS, ITGA6, SOD1, HLA-A, MAPK1, MAPKAPK2, TMPRSS11D, PALS1, HSP90B1, IFNG, ITGA5, ISG20L2, CTSB, CAMK2D, ITGB1, EIF2AK3, ATF2, TTR, ADAR, GOT1, TMPRSS2, POLD1, ERN1, CARD9, CREB1, BMP6, PTBP1, CTSL, MYOM2, KPNB1, MAPK8, CCR3, KPNA2, RELB, PRKCA, BCL2, CD46, PRKCE, SLC39A14, CLEC4G, CCL11, BAG3, JAK1, PARP1, IL18, ITGA1, ICAM3, EGFR, SGTA, RCHY1, APOBEC3G, CCND3, CCL7, CD3G, PTGFRN, CP, DUSP1, PRSS2, ALCAM, PIK3R1, CD4, ANXA2, CCR1, RELA, IL10, NLRP12, MX1, DDX1, PHB1, AHSG, PIK3C2B, RB1, TGFB1, ADAM17, SHC1, PTGS2, CCR5, PYCARD, CBL, CSNK2A2, CD81, PPIA, PIK3CD, PPARG, GNAI2, GBF1, FAH, ADA, TF, PI4KB, IFITM2, POU5F1, HLA-DRB1, GPT, CASP8, CTRL, IFNA1, CLTRN, DPP4, IL4, ATP6V1G1, TRIM25, CCL2, FGF2, CD14, IL2, ATP1A1, HELLS, CCL5, TRIM56, NPIPB3, TJP1, CLEC4D, ACE, APOE, PLA2G4A, TLR10, ZCRB1, VHL, GNB1, ENDOU, IFI30, PRKRA, LCN2, PTGS1, MAP3K11, CDK4, GNG2, PRKCQ, PVR, CD79A, KPNA4, PSMC6, STAT1, CEACAM5, EGR1, EIF2S1, HLA-B, ISG15, OR8U9, TFRC, IFIH1, PIK3C2A, PIK3C3, C2orf72, VCP, CREBBP, RHOB, ISG20, MAPK3, BAX, STAT6, PPP1R15A, IRF3, STING1, CD34, JPH4, MASP2, C8G, MAVS, UBD, SPI1, BCL2L1, HSPB1, IFITM1, PGLS, SFTPD, DEFB4A, RAPGEF3, CAPN5, FGL2, APOA1, FBL, IL1A, VAPA, GNG7, NPTX1, RNASE3, IFNB1, EIF2AK4, GNG5, SERPINE1, CXCL10, SARS1, RNASEL, SH2D3A, USP7, USP15, TBK1, PPIF, PTGDR, TRAF6, PSMC1, NMI, FURIN, G6PD, FCER2, BAK1, SLC40A1, TXN, DDIT3, RUNX1, PIK3C2G, MAPK14, EEF1A1, GNA13, IL17A, GAPDH, CEACAM1, IFI27, IL16, DDX5, PHB2, NMRAL1, IL1B, FOS, NFKB1, HAVCR1, APLN, CASP3, TMPRSS11A, MCRS1, PCSK5, LCK, BAD, IRAK3, RIGI, CRP, CD3E, UBE2I, TMPRSS11E, CLEC4M, IL5, CST5, AQP1, GNAI3, MAP1LC3A, RPS27A, BID, LMAN2, ICAM2, TOLLIP, SRPK1, CEMIP2, MBL2, CD151, NUDT2, TP53, CXCL11, PCSK7, PIK3R2, HSPA5, GNA11, APOD, TMPRSS13, STAT2, CANX, GNG4, CAPRIN1, HPN, HNRNPA1, IL13, IL6

Column: 20210710-supporting_information_table_s1_bbab373.xls-B_Chemical_targets-Targets
Genes (81): UGT1A1, CYP2B6, CYP3A4, VEGFA, P2RY2, PTGS2, ACE, GABRA1, NISCH, DCK, JAK1, IL1B, LIPT1, DHFR, SSTR2, ABCB1, TKT, AGTR1, TLR7, PADI4, VDR, HPGDS, HRH1, SLC6A4, CYP3A5, ACHE, AR, CCR5, CSF3R, ESR1, ATP1A1, IMPDH1, GLRA3, SERPINC1, ADH5, FURIN, S1PR5, CYP2D6, CHRNA10, GSTP1, AVPR2, SLC7A1, GSTA2, CACNA1F, IL6R, CACNA1C, SLC22A6, CHRNA2, CRBN, TPO, NOS3, HTR2A, SLC22A4, SLC9A3, PBRM1, CA1, DHODH, ALB, IDE, EPHX2, CACNA1A, ADRB2, BCR, LHCGR, GNRHR, AVPR1A, SV2A, PPARA, BDKRB2, CES1, NR1I2, SLC19A1, NR3C1, CYP2C19, IL1R1, SCN5A, RARA, SLCO1B1, SLC6A2, PRSS1, MB

Column: 20210710-supporting_information_table_s1_bbab373.xls-B_Chemical_targets-Unnamed_2
Genes (77): C1QA, CACNA1B, FMO1, GM2A, CTSA, ADRB1, SLC6A4, CYP3A5, NME1, SLCO1B1, SLC22A8, AHR, NR1I2, CYP2B6, SSTR1, HINT1, SLC7A3, ADRA2C, CYP2C19, ANXA3, SLC15A1, CYP2C9, AVPR2, GRIA1, CYP2C8, HDAC1, GC, AVPR1A, CYP2D6, DRD2, ABCB1, CYP3A7, TNF, CACNA1S, A2M, TLR9, CYP1A2, LIAS, IL1A, CA2, F10, SLCO1A2, GNRHR, AOX1, RXRB, BCHE, FMO3, SCN4A, KIT, SLC7A4, JAK2, SIRT5, ANXA1, ANPEP, ALB, LHCGR, NEU1, TYMS, SLC22A5, CACNA2D1, GABRA4, SLC6A2, CYP3A4, IMPDH2, UGT1A3, CHRNA7, TMPRSS2, HTR2A, NOS2, MPO, PTGS1, SLCO2B1, GABRB3, CACNA1H, NOS3, TKT, ELANE

Column: 20210710-supporting_information_table_s1_bbab373.xls-B_Chemical_targets-Unnamed_3
Genes (65): ALB, TF, HTR2A, ADRA2B, NFKB1, FMO1, CYP2C9, ADRB3, CYP2C19, CYP2C8, NEU2, C1QB, MPO, AK2, CYP3A7, CYP1A2, ATIC, CYP3A43, SLC15A2, PTS, CACNA2D2, CACNB2, AVPR1B, SLC7A3, ABCB1, GABRA3, DBH, CMPK1, CALM1, CYP3A4, SLC6A4, PTK2B, NR1I2, CYP3A5, XDH, SLC22A8, PBRM1, CYP2R1, TLR9, RET, HRH1, UGT1A1, ACE2, S1PR1, NME2, GLRA1, SLC6A3, SLC47A1, KCNH2, HNF4A, ST14, AZIN2, SSTR3, SLC5A6, RARG, SLC22A1, NOS2, IL1RN, FMO3, CYP2D6, CACNA1D, CHRNA4, FSHR, CRAT, ABCG2

Column: 20210710-supporting_information_table_s1_bbab373.xls-B_Chemical_targets-Unnamed_4
Genes (58): CACNA1C, ASL, CACNA1D, PLA2G2A, HRH1, CYP3A43, CYP2A6, UGT1A4, C1QC, SSTR4, JAK3, CYP2C19, ATP2C1, CYP3A4, NTRK1, AK1, RARB, AOX1, CYP3A5, SLC25A29, BCHE, ABCB1, PIM1, CYP27B1, ABCC2, ABCB5, CES1, ADK, SLCO2B1, ABCG2, S1PR4, CHRNB2, ADRA1A, CYP2B6, CYP1A1, ADRA2A, CYP3A7, RYR1, CYP2E1, CYP2C9, NME1, CCK, NR1I2, CYP1A2, HTR1A, POR, SLC22A6, UGT1A1, RYR2, CYP2C8, SLCO1B1, ATP1A1, FGFR2, CYP2D6, HTR2A, ALB, SLC7A2, GABRA2

Column: 20210710-supporting_information_table_s1_bbab373.xls-B_Chemical_targets-Unnamed_5
Genes (49): GABRA5, FCGR3A, CYP2C19, MYO1E, F2, ALB, ABCB11, SLC25A20, OPRD1, ABCB4, SERPINA6, HMGB1, SLCO1B3, CYP2C8, ABCC1, CYP3A7, SLC22A8, CYP3A5, ADRA1A, VLDLR, UGT1A1, S1PR3, SSTR5, KCNA1, UGT1A7, CYP2C9, CYP2E1, CYP3A4, CACNA1S, PTGS2, CYP1A2, CYP2D6, ABCG2, CYP1B1, SLCO1B1, NOS2, HTR1A, NT5C2, KARS1, AK2, CSF1R, ABCB1, ORM1, MTHFR, ADRA1B, CYP3A43, CYP2B6, ABCC4, KCNQ1

Column: 20210710-supporting_information_table_s1_bbab373.xls-B_Chemical_targets-Unnamed_6
Genes (42): UGT1A6, CYP1A2, CYP3A4, OPRK1, HSD11B1, ALB, UGT1A1, CROT, ABCC2, GSTM1, CYP2B6, CYP2C8, SLC22A8, DMC1, ADRA1A, GABRA6, SLCO2B1, FCGR1A, CYP2C19, SLC15A1, TNNC1, SLCO1B1, CYP2D6, SLC29A1, CACNA2D2, ABCG2, DRD4, GLTP, PLA2G2A, SLC22A7, SLC7A1, ABCB1, SPHK1, CYP3A7, CACNB2, SLC16A10, PGD, ADRA1D, PDGFRA, CYP1A1, CYP2C9, MT-ND1

Column: 20210710-supporting_information_table_s1_bbab373.xls-B_Chemical_targets-Unnamed_7
Genes (39): ABCB1, SLC22A8, CYP2C18, DDR1, ARG2, CYP2A6, SLCO1B3, LTF, GABRB1, CYP2E1, ORM1, CACNA1H, HTR1D, SLC22A4, ADRA1A, ADRA1B, CYP2C9, KCND3, NTRK1, CALM1, SLCO1B1, CPT2, CYP2C19, CYP1A1, ABCG2, ACE2, ALB, SLC28A3, UGT1A9, FCGR2A, CHRM1, FPGS, SLC47A1, CYP2C8, CYP3A4, AKR1C1, ARSA, CYP1B1, SLC22A1

Column: 20210710-supporting_information_table_s1_bbab373.xls-B_Chemical_targets-Unnamed_8
Genes (37): LTA4H, SLCO1B1, CYP17A1, CYP2E1, TYMS, ABL1, C8G, UGT2B7, ABCG2, CYP3A5, PLA2G4A, CHRM2, DRD2, SLC47A2, SLCO2B1, SLC22A6, CYP2D6, CYP2C9, DRD3, AKR1C2, SLC7A4, NTRK2, ALB, CYP2C19, ABCB1, PDE1B, CYP2C8, GABRB2, CPT1A, CYP1A2, ABCC1, CYP2A6, CYP4F2, FCGR2B, CACNA1G, CYP3A4, SLCO1B3

Column: 20210710-supporting_information_table_s1_bbab373.xls-B_Chemical_targets-Unnamed_9
Genes (33): ADRA1A, CYP2C18, SLC22A6, UGT1A8, SLC47A1, PTGS1, AKR1C4, CYP2A6, CHRM3, GPHN, CYP2C9, FCGR2C, XDH, ASS1, CYP3A4, SLCO1A2, PDGFRB, SLC22A8, PLA2G2D, CYP3A5, PDE1A, ADRA2B, SLCO1B3, ABCB1, CACNA1H, SLC1A2, GABRB3, ATIC, SLCO1B1, CYP1A2, UGT1A9, SLC22A1, HTR2C

Column: 20210710-supporting_information_table_s1_bbab373.xls-B_Chemical_targets-Unnamed_10
Genes (32): SLCO1B1, SLCO1B3, ALB, ABCB11, UGT1A10, CYP2B6, GGH, CES1, SLC22A6, UGT2B7, CACNA1I, ADRA2A, PTGS1, SLC22A12, BCHE, ADRA1D, GABRD, SLC22A3, CYP3A7, CYCS, SLC22A5, HRH1, CHRM4, ABCC4, SLC1A3, SLC47A1, SLC22A1, SLC22A2, CYP3A4, CYP3A5, KCNH2, LY96

Column: 20210710-supporting_information_table_s1_bbab373.xls-B_Chemical_targets-Unnamed_11
Genes (23): ABCB1, ADRA2B, UGT2B7, CHRM5, ALB, SLC16A10, SLC22A2, CES1, TLR4, ABCC4, SLCO1B3, CYP2C9, HTR2C, PTGS2, ABCB11, CYP2D6, MPO, ADRA2A, CYP3A4, CYP3A5, GABRE, SLCO1A2, ABCC2

Column: 20210710-supporting_information_table_s1_bbab373.xls-B_Chemical_targets-Unnamed_12
Genes (22): GABRG1, SLC22A4, SLC10A1, ORM1, CYP3A4, CYP3A7, HTR3A, ABCC1, ABCB1, ABCG2, PPARA, SLCO2B1, CYP3A5, ABCB11, UGT1A1, HRH1, CYP2C8, CYP2D6, CYP1A1, ALB, KCND2, ADRA2C

Column: 20210710-supporting_information_table_s1_bbab373.xls-B_Chemical_targets-Unnamed_13
Genes (15): CYP11B1, SLCO1B1, CYP3A4, ABCB11, HTR1D, GABRG2, ABCB1, ABCC3, UGT1A3, KCND3, ALB, CYP1A2, CYP3A5, HTR1A, KCNQ2

Column: 20210710-supporting_information_table_s1_bbab373.xls-B_Chemical_targets-Unnamed_14
Genes (15): CYP2C9, CYP51A1, GABRG3, CYP2A6, HTR2C, ABCC4, UGT1A9, SLC22A5, DRD1, ABCB1, ADRA2A, SLCO1B3, CYP2C8, KCNA1, ABCC1

Column: 20210710-supporting_information_table_s1_bbab373.xls-B_Chemical_targets-Unnamed_15
Genes (13): HRH2, CYP19A1, UGT2B4, GABRP, SLCO1A2, CYP2D6, ABCC1, HTR7, SLC22A16, ADRA1B, CES2, CYP2C8, SLCO2B1

Column: 20210710-supporting_information_table_s1_bbab373.xls-B_Chemical_targets-Unnamed_16
Genes (14): SLC22A8, UGT2B17, HTR7, ABCB11, GABRQ, SLCO1B1, CYP2C19, CYP3A4, ABCC2, HRH4, CYP2D6, CYP1A1, SLC22A6, ALB

Column: 20210710-supporting_information_table_s1_bbab373.xls-B_Chemical_targets-Unnamed_17
Genes (11): SLCO1B3, CYP2B6, PTGS1, ABCC10, CYP2C19, DRD2, ALB, CYP2D6, SIGMAR1, ABCG2, ABCB1

Column: 20210710-supporting_information_table_s1_bbab373.xls-B_Chemical_targets-Unnamed_18
Genes (9): KCNH2, ABCG2, SLCO1B1, CYP2E1, CYP2C9, CYP2C8, HTR2C, SLC22A8, CYP3A5

Column: 20210710-supporting_information_table_s1_bbab373.xls-B_Chemical_targets-Unnamed_19
Genes (7): SLCO2B1, SLC22A1, CYP2C9, ABCC2, CYP2C19, ABCB1, ADRA1B

Column: 20210710-supporting_information_table_s1_bbab373.xls-B_Chemical_targets-Unnamed_20
Genes (6): ABCB11, CYP3A5, HTR7, ABCB1, ABCC2, CYP2D6

Column: 20210710-supporting_information_table_s1_bbab373.xls-B_Chemical_targets-Unnamed_21
Genes (6): CYP1A2, SLC22A2, HTR1D, SLCO1B3, SLCO1A2, ALB

Column: 20210710-supporting_information_table_s1_bbab373.xls-B_Chemical_targets-Unnamed_22
Genes (5): OPRM1, ABCG2, CYP3A4, SLC16A1, ABCC3

Column: 20210710-supporting_information_table_s1_bbab373.xls-B_Chemical_targets-Unnamed_23
Genes (5): HTR1B, ABCC11, ABCA3, CYP3A7, ABCB1

Column: 20210710-supporting_information_table_s1_bbab373.xls-B_Chemical_targets-Unnamed_24
Genes (5): ABCC2, HTR6, ABCB11, CYP2B6, SLCO1B3

Column: 20210710-supporting_information_table_s1_bbab373.xls-C_Herbal_ingredients_targets-Targets
Genes (28): SLC6A4, PRSS3, AR, NR3C1, KDR, NR3C2, DRD1, PGR, ADRB1, TOP2A, BCL2, AKR1B1, F2, PTGS2, RELA, PRSS1, ADRA1B, NOS2, CHRM1, F10, PLAT, KCNH2, AKT1, TNFSF4, PTGS1, NCOA2, BAX, ACHE

Column: 20210710-supporting_information_table_s1_bbab373.xls-C_Herbal_ingredients_targets-Unnamed_2
Genes (29): SLC6A2, CD86, NOS2, VEGFA, ADRA1B, OPRK1, CHRM2, JUN, SCN5A, PKIA, PTGS1, TBXA2R, CDK2, NR3C2, TNFSF4, STAT3, HMOX1, PTGS2, ADRA1D, ADRB1, CHRM3, VCAM1, KCNH2, ESR1, F10, NCOA2, AR, CHRM1, DRD1

Column: 20210710-supporting_information_table_s1_bbab373.xls-C_Herbal_ingredients_targets-Unnamed_3
Genes (32): SOD1, SCN5A, MAOB, PTGS1, RXRA, KCNH2, NR3C2, TNFSF4, SLC6A3, CDK2, ADRA1B, RELA, TIAM2, SLC6A4, CHRM1, CD80, TRPM8, ADRA1D, PTGS2, CASP3, GAP43, ESR1, DRD1, AR, BCL2, CHEK1, CHRM3, CCNA2, ADRB2, ADRB1, PRSS1, NCOA2

Column: 20210710-supporting_information_table_s1_bbab373.xls-C_Herbal_ingredients_targets-Unnamed_4
Genes (29): PLB1, CD247, NCOA2, CHRM3, GABRA1, JUN, ADH1C, CHEK1, ESR2, DRD1, IKBKB, TRPA1, CHRM1, KDR, PTGS2, ADRB1, SCN5A, ADRA2A, ADRB2, PTGS1, ESR1, CASP9, ADRA1D, CCNA2, POR, PRSS1, CDK2, RXRA, AR

Column: 20210710-supporting_information_table_s1_bbab373.xls-C_Herbal_ingredients_targets-Unnamed_5
Genes (33): AR, CHRM3, PRSS1, F7, ADRB1, CHRM1, CASP3, ADRB2, HTR3A, KCNH2, RXRA, PTGS2, JUN, NCOA2, NCOA1, CHRM5, ESR2, ACHE, MAPK14, ADRA2C, PKIA, IL6, LPL, ESR1, GSTM1, CDK2, ADRA2A, TNFSF4, MMP2, CCNA2, LYZ, NFKBIA, SCN5A

Column: 20210710-supporting_information_table_s1_bbab373.xls-C_Herbal_ingredients_targets-Unnamed_6
Genes (33): MS4A2, PRSS1, ADRA1D, RELA, CHRM5, PTGS2, ESR2, ALOX5, SLC6A4, ESR1, GSK3B, CDK2, ADRB2, PTGS1, ADRA2B, PGR, KDR, F2, CHRM1, JUN, IL1B, KCNH2, GSTM2, NCOA2, MAPK1, NCOA1, SCN5A, CHEK1, GABRA1, ADRA2A, RXRA, ACHE, SLC6A2

Column: 20210710-supporting_information_table_s1_bbab373.xls-C_Herbal_ingredients_targets-Unnamed_7
Genes (39): ADRA2C, KCNH2, CASP3, PTGS2, ADRA1D, ESR1, AR, CASP1, SLC6A3, PRSS1, FLT1, ADRA2A, RELA, ADRB1, CHRM1, ESR2, MAOB, SCN5A, SOD1, NCOA2, VEGFA, HMOX1, CHRNA2, MAPK14, GABRA1, SLC6A2, ACHE, ADRA1B, RXRA, IL5, CHEK1, ITGB2, NCOA1, EGFR, GSK3B, PGR, CHRM4, LTA4H, NOS2

Column: 20210710-supporting_information_table_s1_bbab373.xls-C_Herbal_ingredients_targets-Unnamed_8
Genes (38): ADRA1D, KDR, CHRM1, SCN5A, PRSS1, BCL2, PTGS1, IL2, GJA1, ADRA1B, IFNG, ADRA2C, ADH1C, NCOA1, AKT1, OPRD1, CHRM4, MPO, ADRB2, SLC6A3, NOS2, GRIA2, CHEK1, CHRM5, MAPK14, INS, EGF, GSK3B, OPRM1, PTGS2, AR, NCOA2, ACHE, CTRB1, HTR3A, ADRB1, CHRM2, RXRA

Column: 20210710-supporting_information_table_s1_bbab373.xls-C_Herbal_ingredients_targets-Unnamed_9
Genes (34): SLC6A2, RXRA, SCN5A, NOS2, GRM5, CHRM4, NCOA2, CCL11, PTGS2, CHRM2, CDK2, SLC6A4, OPRD1, SLC6A3, CHRM5, ACHE, MAPK14, ADRA1D, F7, PPARG, PLAU, ADCYAP1, ADRA2B, VEGFA, NCOA1, GSK3B, GSTP1, TNFSF4, PTGS1, MMP3, ADRB2, CASP8, CHEK1, PRSS1

Column: 20210710-supporting_information_table_s1_bbab373.xls-C_Herbal_ingredients_targets-Unnamed_10
Genes (39): PRSS1, CHRM1, SLC6A4, AR, MMP1, CHRM4, RXRA, SLC6A3, NCOA2, ADRA1B, TP53, OPRD1, ADRA1D, MAPK8, ADRA2A, GNRHR, F10, RB1, PTGS2, CDK2, BCL2, PTGER3, ESR2, ADRB2, CHRM2, HTR3A, CCND1, CAT, HSD11B2, AKR1B10, PSMG1, SLC6A2, MAPK14, ADRA2B, ESR1, NCOA1, CHRM5, PTGS1, IFNG

Column: 20210710-supporting_information_table_s1_bbab373.xls-C_Herbal_ingredients_targets-Unnamed_11
Genes (39): MAPK14, HMOX1, PTGS1, MMP1, HTR3A, CHEK1, PLAU, CHRM4, FOS, ADRA1D, NCOA2, CYP11B2, ALOX5, ACHE, NCF1, ADRB2, MAP2K4, PTGS2, SLC6A3, CRH, BCL2L1, OPRD1, CHRM3, NCOA1, NOS2, CDK4, RXRA, GSK3B, RELA, ADRA1B, PDE10A, CHRM2, ADRA2C, ESR2, NOS3, CCNA2, MAOB, SLC6A2, C5

Column: 20210710-supporting_information_table_s1_bbab373.xls-C_Herbal_ingredients_targets-Unnamed_12
Genes (34): TNFSF4, BCL2, DRD1, GABRA1, SLC6A2, CACNA2D1, NCOA2, PRSS1, LTA4H, SLC6A3, NOS2, CHRM4, GSK3B, PTGS1, IL1B, PTGS2, ADRB2, HMGCR, C3, MAOA, MAPK14, AR, GPT2, F7, BAX, CHRM3, ESR2, ACHE, CDKN1A, RXRA, ADRA1B, SLC2A4, CYP3A4, CHRM2

Column: 20210710-supporting_information_table_s1_bbab373.xls-C_Herbal_ingredients_targets-Unnamed_13
Genes (34): CASP9, CCL2, MMP9, MMP1, LYZ, CDKN1A, SLC6A4, PTGS2, ADRA2B, TOP2A, ACHE, CCNA2, JUN, CYP1A2, SLC6A2, CHRM3, CHEK1, PTGS1, MAOB, GABRA1, SCN5A, RELA, ESR1, OPRM1, RXRA, ADRA1D, ADRA1B, CDK2, ADRB2, GRM1, PYGM, CHRM1, GSK3B, NCOA1

Column: 20210710-supporting_information_table_s1_bbab373.xls-C_Herbal_ingredients_targets-Unnamed_14
Genes (29): CHRM2, PLA2G4A, IKBKB, NCOA1, PRSS1, BAX, AR, NCOA2, SLC6A3, BTK, MMP2, GABRA1, OPRM1, ADRA1D, RELA, GABRG3, PTGS2, CDK6, ALB, ESR1, CDK2, MAOA, PLAU, DPP4, IL6, ADRA2A, CHEK1, CASP3, ADRA1B

Column: 20210710-supporting_information_table_s1_bbab373.xls-C_Herbal_ingredients_targets-Unnamed_15
Genes (28): GSK3B, NCOA1, F7, MAOB, FLT4, MMP9, SCN5A, SLC6A4, OPRM1, ADRA2C, EGFR, PKIA, ADRA2B, RXRA, ADRA1B, OLR1, IKBKB, MAPK14, ADRA1D, TP53, LTA4H, CCNA2, AKT1, CASP3, CAV1, GABRE, ADRB2, SLC6A3

Column: 20210710-supporting_information_table_s1_bbab373.xls-C_Herbal_ingredients_targets-Unnamed_16
Genes (24): RELA, ADRA1B, PTGS1, TP53, NCOA2, HIF1A, BCL2, GABRA1, MAPK1, PRSS1, AKT1, CDK2, ACHE, CACNA1S, SLC6A3, ESR2, CHEK1, MAOB, GSK3B, TNFSF4, ADRB2, ODC1, CTNNB1, ADRA1D

Column: 20210710-supporting_information_table_s1_bbab373.xls-C_Herbal_ingredients_targets-Unnamed_17
Genes (28): SLC6A3, HSP90AA1, FOSL1, GABRA1, AR, SLC6A2, ADRA1D, BAX, MYC, PKIA, CYP1A1, CASP8, ESR1, PRSS1, OPRM1, MMP1, BCL2, PTGS2, DRD1, IL10, MAPK14, SLC6A4, NCOA2, NCOA1, MAOA, CCNA2, ADRB2, VEGFA

Column: 20210710-supporting_information_table_s1_bbab373.xls-C_Herbal_ingredients_targets-Unnamed_18
Genes (26): ESR2, RB1, ADRA1D, CASP7, TNFSF4, GSK3B, DRD1, MAOB, SLC6A4, PRKCB, CASP3, CTRB1, PGR, RELA, FOS, NCOA2, CHEK1, CCNA2, TP53, FASN, BAX, CCND1, ADRB2, AHR, OPRD1, FOSL2

Column: 20210710-supporting_information_table_s1_bbab373.xls-C_Herbal_ingredients_targets-Unnamed_19
Genes (29): FASLG, ADRA1D, OPRM1, BCL2, CHRM3, SLC6A4, PKIA, ADRB2, NCOA1, CDK2, KDR, CDKN1A, MAOB, PRSS1, TNFSF4, ABCB1, GABRA1, CCNB1, CDK4, AR, PTGS1, F3, PLAU, RELA, BTK, HMOX1, STAT3, JUN, GRIA2

Column: 20210710-supporting_information_table_s1_bbab373.xls-C_Herbal_ingredients_targets-Unnamed_20
Genes (26): MAPK14, JUN, CCL2, CHEK1, GFAP, BCL2L1, F7, CCND1, PRSS1, CHRM1, TNFSF4, MAOA, CHRNA2, OPRM1, MMP9, RELA, MPO, HGF, GJA1, ADRA2B, ACHE, DRD1, IL2, AHSA1, NCOA2, ESR2

Column: 20210710-supporting_information_table_s1_bbab373.xls-C_Herbal_ingredients_targets-Unnamed_21
Genes (24): GABRA1, CASP3, FOS, PLAU, NCOA1, MAPK14, ADRB2, MMP9, CHRM3, AHSA1, ADRB1, IFNG, MMP10, APP, SLC6A4, AHR, ADRA2A, IGF2, GSK3B, RXRB, NCF1, BCL2, JUN, MAOB

Column: 20210710-supporting_information_table_s1_bbab373.xls-C_Herbal_ingredients_targets-Unnamed_22
Genes (21): PRSS1, CDK2, MAPK1, SCN5A, KCNH2, CASP3, OLR1, KCNMA1, SELP, IL6, BCL2, IGF2, PPARG, GSK3B, CDKN1A, EIF6, MAPK8, AHSA1, OPRM1, ADRA1B, INSR

Column: 20210710-supporting_information_table_s1_bbab373.xls-C_Herbal_ingredients_targets-Unnamed_23
Genes (17): ADRA1D, MAPK8, STAT1, TNFSF4, NCOA2, CYCS, GABRA1, IL4, CDK2, LTA4H, RAC1, MAPK1, AR, CASP3, EIF6, CHRM1, CALM1

Column: 20210710-supporting_information_table_s1_bbab373.xls-C_Herbal_ingredients_targets-Unnamed_24
Genes (18): ADRB2, MAOB, JUN, MMP1, ATP5F1B, ALOX12, SCN5A, LTA4H, F7, PRSS1, INS, CCNA2, TP53, RB1, BAX, CHRM2, PPARG, ACHE

Column: 20210710-supporting_information_table_s1_bbab373.xls-C_Herbal_ingredients_targets-Unnamed_25
Genes (18): BACE1, IL1B, MAOB, CHEK1, MS4A2, MT-ND6, HMOX1, HTR3A, CASP9, KDR, NFKBIA, NCOA2, CDK4, ADRA1B, CHRM5, CCNA2, STAT1, NFATC1

Column: 20210710-supporting_information_table_s1_bbab373.xls-C_Herbal_ingredients_targets-Unnamed_26
Genes (14): PLAU, PPARG, AKR1C3, CHEK1, TOP1, FOSL2, CCNA2, HSD3B2, FASN, HMGCR, CYP3A4, GABRA1, TDRD7, PTGS2

Column: 20210710-supporting_information_table_s1_bbab373.xls-C_Herbal_ingredients_targets-Unnamed_27
Genes (10): HSD3B1, EDNRA, EGLN1, NCOA1, CYP1A2, MDM2, MMP2, ADRA2A, HMOX1, PRSS1

Column: 20210710-supporting_information_table_s1_bbab373.xls-C_Herbal_ingredients_targets-Unnamed_28
Genes (9): MMP9, AR, EDN1, APP, NOX5, CYP1A1, CCNA2, CYP3A4, ADRA2C

Column: 20210710-supporting_information_table_s1_bbab373.xls-C_Herbal_ingredients_targets-Unnamed_29
Genes (9): CYP1A2, NCOA2, ICAM1, MAPK1, FABP5, CHRM4, NCOA1, MMP1, CYP3A4

Column: 20210710-supporting_information_table_s1_bbab373.xls-C_Herbal_ingredients_targets-Unnamed_30
Genes (7): CYP1A2, PKIA, SELE, CYP1A1, PCNA, IL10, OPRD1

Column: 20210710-supporting_information_table_s1_bbab373.xls-C_Herbal_ingredients_targets-Unnamed_31
Genes (7): ADRA1D, MYC, CHRM5, ICAM1, VCAM1, EGF, ERBB2

Column: 20210710-supporting_information_table_s1_bbab373.xls-C_Herbal_ingredients_targets-Unnamed_32
Genes (7): CYP1A1, CHRM2, NR1I2, SELE, OPRM1, RB1, PPARG

Column: 20210710-supporting_information_table_s1_bbab373.xls-C_Herbal_ingredients_targets-Unnamed_33
Genes (7): VCAM1, TNFSF4, NR1I2, ADRA1B, CYP1B1, HMOX1, NCOA2
